Paper: PMC12013659
Gene lists read by software from the paper's tables and supplementary files (Rummagene). Names were converted to human gene symbols, whatever the organism studied; row order is not kept.

Column: mmc1.docx-0-Supplementary_Table_S1_Plasma_proteins_associated_with_endometriosis_risk_in_the_Nurses_Health_Study_II_n_400_1
Genes (59): ALB APOA1 CCL14 CCL16 CCL17 CCL8 CD5L CD93 CDH1 CTSV CXCL5 DDC DKK3 DPT GDF11 GPC6 H2BC21 H3C1 HRG HSPA1A ICAM2 IGF1 IGFBP1 IGFBP4 IL1R2 IL4 LRIG3 LSAMP LTBP4 MAP2K3 MAP2K4 MB MFRP NEGR1 NPPB NRXN3 PDE1A PI3 PIANP PRTN3 PTEN RBM39 RGMA RSPO3 RTN4R S100A9 SERPINC1 SMOC1 SPINT2 SYNCRIP TFF2 TGFBI TGFBR3 TNFRSF19 TOP1 UNC5C UNC5D WFIKKN2 YWHAE

Column: mmc1.docx-1-Entrez_Gene_Symbol
Genes (56): BCL2L2 BMPR1A BOC CDH1 CDH6 CDNF CPE CTSC CTSV CYCS DKK3 DLL4 DSC2 H2BC21 H3C1 HDGFL2 HIF1A HSPA1A IFNAR1 IGFBP2 IL1R2 IL22RA1 KIT KLK5 L1CAM LRIG3 LRP8 LRRK2 LSAMP MAP2K4 MFGE8 MIA MMP3 NCAM1 NEGR1 NRCAM NRXN1 NRXN3 PIANP PLAU PRTN3 RAD51 RBM39 RGMA RGMB S100A9 SERPINC1 SLITRK5 SMOC1 SOST SYNCRIP TGFBI TGFBR3 TNFRSF13B UNC5D WFIKKN2
